Source: Rummagene, which extracts columns of genes from supplementary tables. Genes are given as human symbols even where the study used another organism, and not in the table's order.

Genes (629): AAAS, AACS, ABCD1, ABHD16A, ACADM, ACAT1, ACOT9, ACP1, ADAM22, ADI1, AGK, AGPAT1, AHSA1, AIF1L, AK3, AKAP13, AKR1C3, ALDH1A3, ALDH1B1, ALDH4A1, ALDOC, ALG5, AMMECR1, ANKHD1, ANKRD34C, ANXA1, AP3B1, APC, APOO, APPL1, ARF6, ARFGEF2, ARHGAP17, ARHGAP31, ARHGAP5, ARIH1, ARMC9, ARPP19, ASRGL1, ASS1, ATG4B, ATP2B4, ATP5F1A, ATP5F1B, ATP5F1C, ATP5MF-PTCD1, ATP5MG, ATP5MK, ATP5PB, ATP5PD, ATP5PF, ATP5PO, ATP6AP2, ATP9A, ATPAF1, ATXN2L, AURKA, B3GAT3, BAG3, BCAP31, BCCIP, BKGD, BTF3L4, C11orf98, C12orf57, C5orf22, C8orf82, CARM1, CAST, CAV1, CCDC137, CCDC86, CD2BP2, CD59, CD9, CD99L2, CDA, CDC123, CDC27, CDK6, CEBPB, CEP170B, CFDP1, CKAP2, CKB, CLASP2, CLCN7, CLEC16A, CLIC4, CMBL, CMPK1, CMSS1, CMTM6, CNIH1, COIL, COL6A1, COL6A2, COMMD5, COMT, COMTD1, COPG2, CORO1A, CORO1B, CORO7, COXFA4, CPNE1, CPPED1, CRABP1, CRIP1, CRIP2, CRIPT, CSK, CSTF1, CTSB, CTSD, CTSZ, CUL4A, CYCS, DARS2, DBN1, DCAF7, DCAKD, DCTPP1, DCUN1D3, DDAH2, DDX39A, DERL1, DHRS1, DHRS7, DHRS7B, DHTKD1, DHX38, DIAPH1, DLGAP5, DNAAF2, DNAJB12, DNAJC1, DNAJC21, DNHD1, DNTTIP1, DOCK11, DPP9, DSC3, DST, DTYMK, DUS3L, EFHD2, EFTUD2, EHBP1, EHD4, EIF2A, EIF2S1, EIF3J, EIF4G3, ELAC2, EMD, EMG1, EML4, ENO2, ENSA, EPB41L3, EPCAM, EPHX1, EPM2AIP1, EPN2, ERBIN, ERC1, ERGIC1, ERICH5, ERLIN2, ERO1A, ESD, EXOG, FAHD1, FAM107B, FAM114A1, FAM50A, FBXO2, FBXO44, FBXO7, FDXR, FECH, FHL2, FHOD1, FLAD1, FLII, FLNA, FLYWCH2, FN1, FNBP1L, FOXA1, FOXRED1, FSTL1, FUT8, G6PD, GAPVD1, GART, GCDH, GCFC2, GCLM, GDI1, GDI2, GFER, GFPT1, GIT2, GLB1, GLS, GLT8D1, GMDS, GMFB, GMPS, GNA13, GNAS, GNL3L, GNPNAT1, GOLT1B, GON7, GOT2, GPX1, GPX4, GSTK1, GSTM2, H4C1, HACD2, HAGH, HCCS, HDAC4, HDGFL2, HEBP2, HEXIM2, HIGD1A, HLTF, HM13, HMGB3, HMGN5, HOMER3, HOOK2, HPCAL1, HSD17B10, HSPD1, HSPE1, IDH2, IDI1, IGF2BP3, IMP4, IMPA2, IMPDH1, INPPL1, IPO11, IQGAP1, IREB2, ISG20L2, ISYNA1, ITGA5, ITGA6, ITGB6, IVD, KANK2, KATNAL2, KCNAB2, KCTD12, KIAA1191, KIF2A, KIF3A, KIF3C, KIF5C, KPNA2, KPNB1, KRTCAP2, KYAT3, L2HGDH, L3HYPDH, LAD1, LAMTOR1, LARP4B, LCN2, LDHA, LEP, LIMA1, LMF2, LPP, LPXN, LRATD2, LRBA, LRP1, LRRC59, LRRFIP1, LRRFIP2, LYAR, MACROH2A1, MAGED1, MAP1B, MAP2K1, MAP2K2, MAP2K3, MAP7D1, MAPK3, MARS2, MAVS, MAX, MCM2, MDH2, MECP2, MGMT, MGST1, MIA2, MIA3, MIMS2, MIPEP, MIX23, MLPH, MOCS3, MPG, MPI, MPRIP, MRPL16, MRPL27, MRPL47, MRPS23, MRPS5, MRPS6, MRPS7, MRTFB, MSRA, MT-ATP6, MTCL1, MTFR1L, MTFR2, MTHFD1, MTHFD2, MTM1, MTMR1, MTMR12, MUC5B, MVP, MYD88, MYH9, MYO1D, MYO1E, MYO5A, MYO6, MYO7B, NAPG, NBN, NCEH1, NDUFA9, NFATC2, NFATC2IP, NGEF, NHERF2, NIBAN1, NIP7, NISCH, NME1, NME3, NMT1, NNT, NOC2L, NOC4L, NOL11, NOL3, NOLC1, NPEPL1, NRGN, NSUN2, NUCKS1, NUDCD2, NUDT15, OAT, OBSL1, OPA1, OPLAH, OTULINL, OXA1L, OXCT1, OXR1, OXSR1, PAIP1, PANX1, PAPSS2, PARP4, PAWR, PAXX, PBXIP1, PCCB, PCK2, PDCD6IP, PDXDC1, PEX19, PFDN5, PFKM, PFKP, PGP, PHB2, PHGDH, PHPT1, PIK3R2, PIP4P2, PITPNA, PJA2, PKP1, PKP3, PLCXD3, PLEC, PLIN2, PLOD2, PM20D2, PML, PNO1, PNPLA2, PNPT1, POFUT1, POGLUT1, POLA1, POLA2, POLRMT, PPFIA1, PPIF, PPP1R12A, PPP1R18, PPP2R5E, PPP4R1, PRDX4, PRIM2, PRKAR2A, PRPS1, PRPS2, PSEN2, PTDSS1, PTGR1, PTK7, PTOV1, PTPN1, PTPN2, PTPN23, PTRH2, PUM3, PURA, PURB, PWP1, PYGL, QKI, RAB12, RAB22A, RABEP2, RABGAP1, RABL6, RAD50, RAE1, RAI14, RAP2B, RBBP6, RBM28, RBX1, RCL1, RCN2, REEP6, REXO4, RGS10, RHEB, RIPOR1, RMDN3, RMP64, RNF14, ROCK1, RPL23A, RPL24, RPL32, RPL37A, RPL38, RPP30, RPS13, RPS2, RPS25, RPS6KA1, RPS9, RPTOR, RRBP1, RRP1, RRP12, RRP1B, RTF2, RTRAF, S100A16, S100A6, S100P, SCAMP1, SCARB1, SDCBP, SDHC, SELENBP1, SELENOS, SEPTIN8, SERPINB3, SERPINB4, SERPINB7, SERPINB8, SERPINE2, SEZ6L2, SH3BGRL, SHC1, SHMT2, SHTN1, SIAE, SIN3A, SIPA1, SIPA1L3, SLC12A2, SLC12A7, SLC25A1, SLC25A19, SLC25A6, SLC27A3, SLC30A5, SLC33A1, SLC35F2, SLC4A7, SLC5A3, SLCO4A1, SLMAP, SMG1, SMS, SMYD3, SNAPC1, SNX1, SORBS1, SORD, SOWAHC, SP100, SPART, SPCS3, SPECC1, SPG21, SPNS1, SPTLC1, SQOR, SRFBP1, SRSF9, STAM, STARD10, STAU1, STIM2, STK39, STMN2, STUB1, STX2, STX4, SUCLG2, SYNE2, SYNGR1, SYTL2, SYVN1, TACO1, TBC1D10B, TBC1D24, TBC1D2B, TBCC, TBK1, TBXAS1, TCEAL3, TDRKH, TFAP2C, TFB1M, TFB2M, TFRC, TGFB1I1, THEM6, TIMM50, TK1, TLN2, TMEM126A, TMEM165, TMEM33, TMOD3, TMX1, TMX2, TMX4, TOM1, TOMM22, TP53I3, TPM1, TPX2, TRDN, TRIO, TRMT5, TTC1, TTN, TWF1, TWF2, UBAP2, UBAP2L, UBE2C, UBE2L6, UBE4A, UBFD1, UBP1, UBQLN2, UFM1, URB2, USP10, USP8, UTP18, VAMP2, VAMP7, VAPA, VAPB, VARS1, VASP, VDAC2, VDAC3, VIPAS39, VKORC1L1, VPS26C, VPS33B, VPS37A, WBP2, WDHD1, WDR18, WDR3, WDR36, WDR44, WDR74, WSB1, YTHDC2, ZDHHC20, ZHX2, ZNF428, ZNFX1, ZYX
Column: 41467_2022_28340_MOESM5_ESM.xlsx-Data2-Gene_names
Caption: Proteomic analysis identified 5**2**  Supplementary Data 2

Genes (47): AKT1, ATM, AURKA, CAMK2D, CDK1, CDK2, CDK4, CDK5, CDK7, CHUK, CLK1, CSNK1D, CSNK2A1, CSNK2A2, EIF2AK2, GRK2, GSK3A, GSK3B, HIPK2, IKBKB, MAP2K1, MAP2K4, MAP2K6, MAPK1, MAPK10, MAPK11, MAPK3, MAPK7, MAPK8, MAPK9, MARK1, MARK3, MARK4, NEK2, PLK1, PRKACA, PRKCA, PRKCB, PRKCD, PRKCE, PRKCG, PRKDC, PRKG2, RAF1, ROCK1, ROCK2, TTK
Column: 41467_2022_28340_MOESM8_ESM.xlsx-Data5-Kinase_Gene
Caption: performed a phosphoproteomic comparison of two RIPK2-KO PC3 clones with control PC3 cells (Fig. **5**)  Supplementary Data 5

Genes (209): AAR2, AARS2, ABCD3, ABCE1, ABCF2, ACAT1, AFG3L2, ALDH18A1, ALDH1B1, ANAPC7, AP3D1, AP3S1, ARF5, ARIH2, ASNS, ATAD3A, ATIC, ATP2A2, ATP5F1B, ATP5PB, ATP5PO, ATP6V1H, ATXN10, AUP1, BZW1, BZW2, CAND1, CCT7, CFL2, CLCC1, CLPTM1, CLTC, CNOT1, CNOT9, COPB1, COPG1, COPG2, COQ8A, CSE1L, CSK, CTPS1, DARS1, DDOST, DDX19A, DDX39A, DDX49, DIS3, DNAAF5, DNAJC7, DNM1L, EHD4, EIF2B4, EIF3F, EIF4A3, EIF4G1, EIF4G2, EXOC5, FASN, FHL1, G6PD, GANAB, GCN1, GFPT1, GLMN, GMPS, GNL3L, GPS1, HDHD5, HDLBP, HEATR3, HELLS, HIGD1A, HK2, HSD17B10, HSD17B4, HSDL1, HYOU1, IARS1, IDH3B, IPO11, IPO5, IPO7, IPO9, IQGAP1, KPNA2, KPNB1, LARS1, LARS2, LBR, LRPPRC, LRRC40, LSM12, MAGED2, MAP2K2, MAP2K7, MAT2A, MCM3, MCM4, MCM7, MCMBP, MPDU1, MTHFD1, NAA15, NAMPT, NCDN, NCKIPSD, NCLN, NDUFA5, NDUFS1, NDUFS2, NELFB, NOC2L, NOM1, NOP56, NOP58, NSF, NSUN2, NT5DC2, NUMA1, NUP155, NUP188, NUP205, NUP214, NUP85, NUP93, OXA1L, PC, PDCD6IP, PELP1, PLAA, PNO1, POLR1C, PRKAG1, PRKDC, PRPF31, PRPF6, PSMC4, PSMC5, PSMD2, PSMD3, PTPN1, PYCR3, PYGL, RAB3GAP2, RAN, RANBP2, RBM22, RDH11, RFC2, RFC3, RFT1, RPL27A, RPL38, RPN1, RPRD1A, RPRD1B, RPS12, RPS16, RPS6KA3, RTCB, SACM1L, SAMHD1, SEC22B, SEC23A, SEC23B, SEC61B, SLC16A1, SLC1A5, SLC25A1, SLC25A10, SLC25A22, SLC25A5, SLC3A2, SLC7A5, SMC2, SMC4, SNX2, SORD, SRPRA, STK26, STT3A, STXBP3, SYMPK, TARS2, TBCE, TES, TFRC, TIMM44, TIMM50, TMEM165, TMEM33, TNPO3, TRAP1, TRIM28, TRMT10C, TUBB2B, UMPS, UNC45A, USO1, VAC14, VDAC2, VPS51, XIAP, XPO1, XRCC6, YARS1, YME1L1, YWHAG, ZC3H14
Column: 41467_2022_28340_MOESM6_ESM.xlsx-Data3-Gene_names; 41467_2022_28340_MOESM10_ESM.xlsx-Fig_5c-Gene
Caption: a rigorously controlled interactome analysis by immunoprecipitation-mass spectrometry (IP-MS), including two experimental (G5 and G**3**)  Supplementary Data 3

Genes (171): ABCA1, AKT1, ALDH2, ANGPT2, APOE, APP, AR, ARHGAP31, ARNT, ATF6, ATIC, CALCA, CAV1, CBX5, CCL2, CCND1, CD24, CD38, CD5, CDKN1A, CDKN2A, CIDEC, CLDN7, CLOCK, CLPP, CSF3, CST5, DDIT3, DNMT3A, DNMT3B, E2F1, E2F3, EBF1, EDN1, EFNA3, EFNA4, EFNA5, EGF, EGFR, EPAS1, ERBB2, ERG, ERN1, ESR1, ESR2, ESRRG, ETV5, FBXO32, FBXW7, FGF10, FGF2, FLCN, FLT1, FN1, FOS, FOXO1, FOXO3, GATA1, GATA4, GATA6, GDNF, GNA12, HGF, HIC1, HIF1A, HNF1A, HNF4A, HRAS, HSF1, HTT, IFNG, IGF1, IGF1R, IKBKB, IKBKG, IL15, IL17A, IL1A, IL1B, IL4, IL5, INS, INSR, IRF2, KDM1A, KDM5A, KDM5B, KDM8, KLF3, KMT2D, KRAS, LEP, LONP1, MACROH2A1, MAP4K4, MAPK1, MAPK14, MAPK8, MKNK1, MTOR, MYC, MYCN, NCOA2, NEDD9, NFE2L2, NFKBIA, NOS2, NPPB, NR1I3, NR3C1, NR4A1, NRIP1, NSUN6, NUPR1, OGA, OSM, PAX7, PGR, PITX2, PKM, PLA2R1, PNPLA2, PPARA, PPARD, PPARG, PPARGC1A, PPARGC1B, PRKAA1, PRKAA2, PRKCA, PSEN1, PTEN, PTP4A1, RABL6, RHO, RICTOR, RUVBL1, SAFB, SHH, SIRT3, SMARCA4, SOX11, SP110, SPARC, SPDEF, SRC, SREBF1, SREBF2, SRF, STAT3, STAT6, STK11, SYVN1, TCF3, TFE3, TGFB1, TLR2, TNF, TP53, TP63, TP73, TRAF2, TRAP1, UCHL1, UCP1, UPF1, VDR, VEGFA, VHL, WT1, YAP1
Column: 41467_2022_28340_MOESM10_ESM.xlsx-Fig_3c-Upstream_Regulator

Genes (36): AKT1, ATM, AURKA, CAMK2D, CDK1, CDK2, CDK4, CDK5, CHUK, CLK1, CSNK2A1, CSNK2A2, EIF2AK2, GSK3A, GSK3B, HIPK2, IKBKB, MAP2K1, MAP2K6, MAPK1, MAPK10, MAPK3, MAPK8, MAPK9, NEK2, PLK1, PRKACA, PRKCA, PRKCB, PRKCD, PRKCE, PRKCG, PRKDC, PRKG2, RAF1, ROCK2
Column: 41467_2022_28340_MOESM10_ESM.xlsx-Fig_5e-Gene

Genes (7): ATAD2, CA13, CA2, KCNK9, PMVK, RIPK2, TRHR
Column: 41467_2022_28340_MOESM10_ESM.xlsx-Fig_S1a-Gene

Genes (500): AAK1, ABL1, ABL2, ACVR1, ACVR1B, ACVR1C, ACVR2A, ACVR2B, ACVRL1, ADCK1, ADCK2, ADCK5, AKT1, AKT2, AKT3, ALK, ALPK1, ALPK2, ALPK3, AMHR2, ANKK1, ARAF, ATM, ATR, AURKA, AURKB, AURKC, AXL, BCKDK, BLK, BMP2K, BMPR1A, BMPR1B, BMPR2, BMX, BRAF, BRSK1, BRSK2, BTK, BUB1, BUB1B, CAMK1, CAMK1D, CAMK1G, CAMK2A, CAMK2B, CAMK2D, CAMK2G, CAMK4, CAMKK1, CAMKK2, CAMKV, CASK, CDC42BPA, CDC42BPB, CDC42BPG, CDC7, CDK1, CDK10, CDK11A, CDK11B, CDK12, CDK13, CDK14, CDK15, CDK16, CDK17, CDK18, CDK19, CDK2, CDK20, CDK3, CDK4, CDK5, CDK6, CDK7, CDK8, CDK9, CDKL1, CDKL2, CDKL3, CDKL5, CHEK1, CHEK2, CHUK, CIT, CLK1, CLK2, CLK3, CLK4, COQ8A, COQ8B, CSF1R, CSK, CSNK1A1, CSNK1A1L, CSNK1D, CSNK1E, CSNK1G1, CSNK1G2, CSNK1G3, CSNK2A1, CSNK2A2, DAPK1, DAPK2, DAPK3, DCLK1, DCLK2, DCLK3, DDR1, DDR2, DMPK, DSTYK, DYRK1A, DYRK1B, DYRK2, DYRK3, DYRK4, EEF2K, EGFR, EIF2AK1, EIF2AK2, EIF2AK3, EIF2AK4, EPHA1, EPHA10, EPHA2, EPHA3, EPHA4, EPHA5, EPHA6, EPHA7, EPHA8, EPHB1, EPHB2, EPHB3, EPHB4, EPHB6, ERBB2, ERBB3, ERBB4, ERN1, ERN2, FASTK, FER, FES, FGFR1, FGFR2, FGFR3, FGFR4, FGR, FLT1, FLT3, FLT4, FRK, FYN, GAK, GRK1, GRK2, GRK3, GRK4, GRK5, GRK6, GRK7, GSK3A, GSK3B, GUCY2C, GUCY2D, GUCY2F, HASPIN, HCK, HIPK1, HIPK2, HIPK3, HIPK4, HUNK, IGF1R, IKBKB, IKBKE, ILK, INSR, INSRR, IRAK1, IRAK2, IRAK3, IRAK4, ITK, JAK1, JAK2, JAK3, KALRN, KDR, KIT, KSR1, KSR2, LATS1, LATS2, LCK, LIMK1, LIMK2, LMTK1, LMTK2, LMTK3, LRRK1, LRRK2, LTK, LYN, MAK, MAP2K1, MAP2K2, MAP2K3, MAP2K4, MAP2K5, MAP2K6, MAP2K7, MAP3K1, MAP3K10, MAP3K11, MAP3K12, MAP3K13, MAP3K14, MAP3K15, MAP3K19, MAP3K2, MAP3K20, MAP3K21, MAP3K3, MAP3K4, MAP3K5, MAP3K6, MAP3K7, MAP3K8, MAP3K9, MAP4K1, MAP4K2, MAP4K3, MAP4K4, MAP4K5, MAPK1, MAPK10, MAPK11, MAPK12, MAPK13, MAPK14, MAPK15, MAPK3, MAPK4, MAPK6, MAPK7, MAPK8, MAPK9, MAPKAPK2, MAPKAPK3, MAPKAPK5, MARK1, MARK2, MARK3, MARK4, MAST1, MAST2, MAST3, MAST4, MASTL, MATK, MELK, MERTK, MET, MINK1, MKNK1, MKNK2, MLKL, MOK, MOS, MST1R, MTOR, MUSK, MYLK, MYLK2, MYLK3, MYLK4, MYO3A, MYO3B, NEK1, NEK10, NEK11, NEK2, NEK3, NEK4, NEK6, NEK7, NEK8, NEK9, NIM1K, NLK, NPR1, NPR2, NRBP1, NRBP2, NRK, NTRK1, NTRK2, NTRK3, NUAK1, NUAK2, OBSCN, OXSR1, PAK1, PAK2, PAK3, PAK4, PAK5, PAK6, PAN3, PASK, PBK, PDGFRA, PDGFRB, PDIK1L, PDK1, PDK2, PDK3, PDK4, PDPK1, PEAK1, PHKG1, PHKG2, PIK3CA, PIK3CB, PIK3CD, PIK3CG, PIK3R4, PIM1, PIM2, PIM3, PINK1, PKDCC, PKMYT1, PKN1, PKN2, PKN3, PLK1, PLK2, PLK3, PLK4, PNCK, POMK, PRAG1, PRKAA1, PRKAA2, PRKACA, PRKACB, PRKACG, PRKCA, PRKCB, PRKCD, PRKCE, PRKCG, PRKCH, PRKCI, PRKCQ, PRKCZ, PRKD1, PRKD2, PRKD3, PRKDC, PRKG1, PRKG2, PRKX, PRP4K, PSKH1, PSKH2, PTK2, PTK2B, PTK6, PTK7, PXK, RAF1, RET, RIOK1, RIOK2, RIOK3, RIPK1, RIPK2, RIPK3, RIPK4, RNASEL, ROCK1, ROCK2, ROR1, ROR2, ROS1, RPS6KA1, RPS6KA2, RPS6KA3, RPS6KA4, RPS6KA5, RPS6KA6, RPS6KB1, RPS6KB2, RPS6KC1, RPS6KL1, RYK, SBK1, SCYL1, SCYL2, SCYL3, SGK1, SGK2, SGK3, SIK1, SIK2, SIK3, SLK, SMG1, SNRK, SPEG, SRC, SRMS, SRPK1, SRPK2, SRPK3, STK10, STK11, STK16, STK17A, STK17B, STK24, STK25, STK26, STK3, STK31, STK32A, STK32B, STK32C, STK33, STK35, STK36, STK38, STK38L, STK39, STK4, STK40, STKLD1, STRADA, STRADB, STYK1, SYK, TAOK1, TAOK2, TAOK3, TBCK, TBK1, TEC, TEK, TESK1, TESK2, TEX14, TGFBR1, TGFBR2, TIE1, TLK1, TLK2, TNIK, TNK1, TNK2, TNNI3K, TP53RK, TRIB1, TRIB2, TRIB3, TRIO, TRPM6, TRPM7, TSSK1B, TSSK2, TSSK3, TSSK4, TSSK6, TTBK1, TTBK2, TTK, TTN, TXK, TYK2, TYRO3, UHMK1, ULK1, ULK2, ULK3, ULK4, VRK1, VRK2, VRK3, WEE1, WNK1, WNK2, WNK3, WNK4, YES1, ZAP70
Column: 41467_2022_28340_MOESM10_ESM.xlsx-Fig_S15b-Gene

Genes (15): CAMK2G, CDK1, CDK2, CDK5, DYRK2, MAPK1, MAPK10, MAPK3, MAPK7, MAPK8, MAPK9, PIM1, PIM2, PLK1, RIPK2
Column: 41467_2022_28340_MOESM10_ESM.xlsx-Fig_S21a-Class; 41467_2022_28340_MOESM10_ESM.xlsx-Fig_S21b-Kinase

Genes (776): AAR2, AARS2, AASDHPPT, ABCD3, ABCE1, ABCF2, ABCF3, ACACA, ACAT1, ACOT7, ACOT9, ACTB, ACTG1, ACTR1A, ACTR2, ADNP, AFG3L2, AGK, AHSA1, AIFM1, AIMP1, AIMP2, ALDH18A1, ALDH1B1, ALG5, ANAPC7, AP1M1, AP3B1, AP3D1, AP3S1, ARCN1, ARF3, ARF4, ARF5, ARHGAP1, ARIH2, ARL6IP5, ARMC6, ASNS, ATAD3A, ATAD3B, ATG4B, ATIC, ATL2, ATP1A1, ATP2A2, ATP5F1A, ATP5F1B, ATP5F1C, ATP5MG, ATP5PB, ATP5PO, ATP6V1H, ATXN10, ATXN2L, AUP1, BYSL, BZW1, BZW2, C19orf25, C8orf33, CAD, CALML5, CAMK2B, CAND1, CARM1, CASP14, CBS, CCDC137, CCDC47, CCDC88A, CCT2, CCT3, CCT4, CCT5, CCT6A, CCT7, CCT8, CDC123, CDK5, CDKN2AIP, CDO1, CERS1, CFL1, CFL2, CHAF1B, CHAMP1, CHCHD3, CHEK1, CHMP1A, CIP2A, CKAP4, CKAP5, CKMT1A, CLASP2, CLCC1, CLPB, CLPTM1, CLPX, CLTA, CLTB, CLTC, CNBP, CNDP2, CNOT1, CNOT10, CNOT11, CNOT2, CNOT9, COPA, COPB1, COPG1, COPG2, COQ6, COQ8A, COXFA4, CRB1, CSE1L, CSK, CSTF2, CTBP2, CTNND1, CTPS1, CTTN, CUL3, DAD1, DARS1, DCD, DCTN1, DCTN2, DDOST, DDR1, DDX17, DDX19A, DDX20, DDX21, DDX39A, DDX3X, DDX46, DDX47, DDX49, DDX5, DDX56, DHCR24, DHCR7, DHX15, DHX30, DHX9, DIS3, DLAT, DNAAF5, DNAJA1, DNAJA2, DNAJB1, DNAJC7, DNM1L, DPM1, DPM3, DRG1, DSC1, DSG1, DSP, DSTN, DTNA, DYNC1H1, DYNC1I2, DYNC1LI1, DYNC1LI2, EAF2, EARS2, ECHDC1, EDC4, EEF1E1, EEF1G, EEF2, EFHD2, EFTUD2, EHD1, EHD4, EIF2B1, EIF2B3, EIF2B4, EIF2S2, EIF2S3, EIF3A, EIF3B, EIF3C, EIF3E, EIF3F, EIF3I, EIF3L, EIF4A1, EIF4A2, EIF4A3, EIF4B, EIF4G1, EIF4G2, ELF1, EMD, ENO1, EPRS1, ERLIN1, ERLIN2, EXOC1, EXOC4, EXOC5, EXOSC4, EZR, FABP5, FAF2, FANCI, FAR1, FARSA, FASN, FASTKD2, FASTKD4, FEN1, FHL1, FLII, FLNA, FLNB, G3BP1, G6PD, GANAB, GAPDH, GAPVD1, GART, GATAD2A, GBF1, GCN1, GEMIN5, GFPT1, GIPC1, GLMN, GMPS, GNA13, GNE, GNL3L, GPN1, GPS1, GSTK1, GTF2H2, GTF2I, GTPBP4, H1-10, H1-2, H1-4, H2AC14, H2BC15, H3-3B, H4C1, HACD3, HADHA, HAT1, HCFC1, HDAC2, HDHD5, HDLBP, HEATR1, HEATR3, HELLS, HERC1, HIGD1A, HK1, HK2, HLA-C, HNRNPA0, HNRNPA1, HNRNPA2B1, HNRNPC, HNRNPD, HNRNPF, HNRNPH1, HNRNPM, HNRNPU, HSD17B10, HSD17B11, HSD17B12, HSD17B4, HSDL1, HSP90AA1, HSP90AB1, HSPA1B, HSPA5, HSPA6, HSPA8, HSPA9, HSPD1, HSPH1, HYOU1, IARS1, IDH3A, IDH3B, IDH3G, IGF2BP1, IGF2BP3, IGLL5, IMMT, INTS7, IPO11, IPO4, IPO5, IPO7, IPO9, IQGAP1, IQGAP2, IRF2BP1, IRS4, ITPA, JAGN1, JUP, KHDRBS1, KIAA1217, KIF22, KIF2A, KIFBP, KPNA2, KPNB1, KPRP, KTN1, LAP3, LARP4, LARS1, LARS2, LBR, LDHA, LDHB, LMAN1, LMNB2, LPCAT1, LRPPRC, LRRC40, LRRC59, LRRFIP2, LSM12, LUC7L2, LUC7L3, LYAR, LYPLAL1, MAGED2, MAP2K2, MAP2K7, MAP4, MAT2A, MATR3, MCCC2, MCM2, MCM3, MCM4, MCM5, MCM6, MCM7, MCMBP, MDN1, MPDU1, MPRIP, MRI1, MRPL14, MRPS18B, MSTO1, MT-ATP6, MTHFD1, MTHFD1L, MTPAP, MTX1, MTX2, MYBBP1A, MYC, MYH10, MYH14, MYH9, MYL1, MYL12A, MYL6, MYL6B, MYO18A, MYO5B, NAA10, NAA15, NAA50, NACA, NAIP, NAMPT, NAT10, NCAPD2, NCAPH, NCDN, NCKIPSD, NCLN, NDC80, NDUFA13, NDUFA5, NDUFB4, NDUFB9, NDUFS1, NDUFS2, NDUFS3, NDUFS7, NDUFV2, NELFB, NIPSNAP2, NMT1, NNT, NOC2L, NOC4L, NOM1, NONO, NOP14, NOP2, NOP56, NOP58, NPEPPS, NPM1, NPM3, NSDHL, NSF, NSUN2, NT5DC2, NTPCR, NUB1, NUCLEOLIN, NUMA1, NUP107, NUP155, NUP188, NUP205, NUP210, NUP214, NUP85, NUP93, NUP98, OAT, OPA1, ORC4, OTUB1, OXA1L, PABPC1, PARP1, PC, PCBP1, PCBP2, PCMT1, PCNA, PDCD6IP, PDIA3, PDIA6, PDK3, PDLIM1, PDLIM5, PDXP, PELO, PELP1, PGAM5, PHB1, PHB2, PHGDH, PKM, PKN2, PLAA, PNKD, PNO1, POLDIP3, POLR1C, PPIH, PPM1B, PPP1CB, PPP2CA, PPP2R5D, PRDX1, PRDX2, PRDX3, PRDX6, PRKAA1, PRKAG1, PRKDC, PRMT3, PRPF19, PRPF31, PRPF6, PRPF8, PRPS1, PSAT1, PSMA4, PSMA7, PSMC1, PSMC2, PSMC4, PSMC5, PSMD11, PSMD12, PSMD13, PSMD14, PSMD2, PSMD3, PSMD6, PSMD7, PTBP1, PTGES3L-AARSD1, PTPN1, PUM1, PWP1, PYCR2, PYCR3, PYGL, QRICH1, RAB1B, RAB21, RAB3GAP2, RAB5C, RAB6B, RACK1, RAI14, RAN, RANBP1, RANBP2, RANGAP1, RARS1, RARS2, RBBP4, RBM14, RBM22, RBMX, RCC2, RDH11, RECQL, RFC2, RFC3, RFT1, RHEB, RIF1, RIPK2, RNF114, ROCK1, RPA1, RPL10, RPL10A, RPL12, RPL13, RPL13A, RPL14, RPL15, RPL17, RPL18, RPL18A, RPL19, RPL21, RPL22, RPL23, RPL23A, RPL24, RPL26, RPL27, RPL27A, RPL28, RPL29, RPL3, RPL30, RPL31, RPL34, RPL35, RPL35A, RPL36A, RPL37A, RPL38, RPL4, RPL5, RPL6, RPL7, RPL7A, RPL8, RPL9, RPLP0, RPLP2, RPN1, RPN2, RPRD1A, RPRD1B, RPS10, RPS11, RPS12, RPS13, RPS14, RPS15, RPS15A, RPS16, RPS17, RPS18, RPS19, RPS2, RPS20, RPS23, RPS24, RPS25, RPS26, RPS27, RPS27A, RPS29, RPS3, RPS3A, RPS4X, RPS5, RPS6, RPS6KA3, RPS7, RPS8, RPS9, RPSA, RRM1, RRP1B, RSL1D1, RTCB, RUVBL1, RUVBL2, SACM1L, SAE1, SAMHD1, SAMM50, SAR1A, SBDS, SBNO2, SCFD1, SCO2, SCYL1, SCYL2, SEC22B, SEC23A, SEC23B, SEC61A1, SEC61B, SERBP1, SERPINH1, SF3A1, SF3A3, SF3B1, SFN, SFPQ, SFXN1, SLC16A1, SLC1A5, SLC25A1, SLC25A10, SLC25A11, SLC25A13, SLC25A22, SLC25A3, SLC25A5, SLC25A6, SLC27A4, SLC35B2, SLC3A2, SLC7A5, SLIRP, SLK, SMC1A, SMC2, SMC3, SMC4, SNRNP200, SNRPD3, SNRPE, SNRPN, SNX2, SORD, SPECC1L, SPTLC1, SRP72, SRPRA, SRPRB, SRSF6, SSBP1, SSR1, SSR3, SSR4, SSRP1, STK26, STOML2, STT3A, STX18, STXBP3, SUB1, SUCLA2, SUCLG1, SUPT16H, SYMPK, TARS2, TBCE, TBL2, TCP1, TES, TFRC, THOC2, TIMM23, TIMM44, TIMM50, TKFC, TMEM109, TMEM126B, TMEM165, TMEM33, TMPO, TNPO1, TNPO3, TOMM22, TOP1, TOR1AIP1, TOR3A, TPM3, TRAF2, TRAF3, TRAP1, TRAPPC5, TRIM21, TRIM28, TRIP13, TRMT10C, TSFM, TTC27, TUBA1B, TUBB, TUBB2A, TUBB2B, TUBB3, TUBB4A, TUBB4B, TUBG2, TUBGCP3, TUFM, TWF1, TXLNG, U2AF1, UBA2, UBE2D3, UBE2E1, UBE2N, UBE2S, UBLCP1, UMPS, UNC45A, UQCRC2, UQCRFS1, USO1, USP10, USP9X, VAC14, VAMP7, VAPB, VARS1, VCP, VDAC2, VDAC3, VIM, VPS26A, VPS35, VPS4B, VPS51, VTA1, WDR20, XIAP, XPO1, XPO5, XPO7, XRCC6, YARS1, YARS2, YBX1, YME1L1, YTHDF2, YWHAB, YWHAE, YWHAG, YWHAQ, YWHAZ, ZC3H14, ZC3HAV1, ZC3HAV1L, ZW10
Column: 41467_2022_28340_MOESM10_ESM.xlsx-Fig_S27a-Gene_Name

Genes (1384): AAAS, AAK1, AATF, ABCC3, ABCF1, ABI1, ABI2, ABLIM3, ACACA, ACAP2, ACBD3, ACIN1, ACLY, ACSS2, ADAM9, ADD1, ADD3, ADNP, ADSL, AFAP1, AFF4, AGAP3, AGFG1, AHCTF1, AHNAK, AHNAK2, AIFM1, AJUBA, AKAP1, AKAP11, AKAP12, AKAP13, AKAP8, AKAP8L, AKT1S1, ALDH3A2, ALDOA, AMPD2, ANAPC1, ANKHD1, ANKLE2, ANKRD17, ANKRD28, ANLN, ANP32B, AP2B1, AP3B1, APC, APEH, API5, APIP, APPL1, ARAP1, ARCN1, ARF4, ARFGAP1, ARFGAP2, ARFGEF1, ARFGEF2, ARFGEF3, ARHGAP1, ARHGAP12, ARHGAP17, ARHGAP27, ARHGAP29, ARHGAP31, ARHGAP35, ARHGAP5, ARHGEF1, ARHGEF18, ARHGEF2, ARHGEF28, ARHGEF7, ARID1A, ARL6IP4, ARRB1, ASAP1, ASCC3, ASPSCR1, ATF2, ATG4B, ATG9A, ATP13A1, ATP2A2, ATP2B1, ATP5MF, ATRX, ATXN2, ATXN2L, BABAM1, BABAM2, BAG3, BAG6, BAIAP2, BASP1, BAZ1B, BAZ2A, BCAP31, BCAR1, BCAR3, BCL10, BCL2L13, BCL7C, BCL9L, BCLAF1, BCR, BET1, BET1L, BICD2, BIN1, BIRC6, BLOC1S3, BMS1, BNIP2, BOD1L1, BOP1, BPTF, BRAP, BRAT1, BRD2, BRD3, BSG, BUD13, C12orf43, C1orf35, C2CD2, C9orf78, CAD, CAMK2D, CAMK2G, CAMKK2, CAMSAP2, CAMSAP3, CANX, CAP1, CAP2, CAPN1, CAPZA1, CAPZA2, CAPZB, CARHSP1, CARMIL1, CARS1, CASKIN2, CAST, CAV1, CBX1, CBX3, CBX8, CCAR2, CCDC137, CCDC6, CCDC86, CCDC88A, CCDC9, CCDC9B, CCNK, CCNL1, CCNY, CCNYL1, CCT2, CCT4, CD276, CD2BP2, CD44, CDAN1, CDC23, CDC42BPA, CDC42EP4, CDC5L, CDCA8, CDH11, CDK12, CDK13, CDS2, CDYL, CENPF, CENPT, CEP170, CEP170B, CEP43, CFL1, CFL2, CHAF1A, CHAF1B, CHAMP1, CHD4, CHD8, CHERP, CHLSN, CHM, CHML, CHMP2B, CHMP3, CHTF18, CKAP4, CLASP1, CLASP2, CLCC1, CLIC1, CLINT1, CLIP1, CLIP2, CLNS1A, CLTC, CLUH, CMTR1, CNNM3, CNOT12, CNOT3, COASY, COG1, COG3, COG4, COIL, COPA, COPB2, COPE, CPEB4, CPSF7, CREB1, CREBBP, CREM, CRIP2, CRYBG3, CSRP1, CSTF3, CTDP1, CTDSPL2, CTNNB1, CTNNBL1, CTNND1, CTPS1, CTTN, CTTNBP2NL, CTU2, CUL3, CUL4A, CXorf38, DAG1, DAXX, DBN1, DBNL, DCP1A, DDX10, DDX20, DDX21, DDX23, DDX24, DDX39A, DDX42, DDX46, DDX47, DDX51, DDX54, DDX55, DEK, DENR, DFFA, DHCR7, DHX16, DHX29, DHX30, DHX57, DHX8, DHX9, DIDO1, DIP2B, DIS3L2, DKC1, DLG1, DLG5, DLGAP4, DMAP1, DNAJB2, DNAJC1, DNAJC16, DNAJC17, DNAJC19, DNAJC2, DNAJC5, DNAJC9, DNM1, DNMBP, DNMT1, DNPH1, DNTTIP2, DOCK10, DOCK4, DOCK5, DOCK6, DOCK7, DPF2, DPH2, DPM1, DPYSL2, DPYSL3, DSG2, DSP, DSTN, DTD1, DTX3L, DYNC1I2, DYNC1LI1, EBAG9, EDC3, EDC4, EEF1D, EEF2, EFHD2, EFNB1, EGFR, EHBP1, EHBP1L1, EIF2A, EIF2B5, EIF2S2, EIF3A, EIF3B, EIF3F, EIF3G, EIF3J, EIF3K, EIF3M, EIF4A2, EIF4A3, EIF4B, EIF4G1, EIF4G2, EIF4G3, EIF5, EIF5B, EIF6, ELAVL1, EMD, EML3, EML4, ENAH, ENSA, EP400, EPB41, EPB41L1, EPB41L2, EPB41L3, EPHA2, EPHB2, EPN1, EPPK1, EPRS1, EPS15, EPS15L1, EPS8, ERAL1, ERC1, ERCC6L, ERGIC3, ESF1, ESYT1, ESYT2, EXOC1, EXOC4, EXOSC9, F11R, FAM114A1, FAM114A2, FAM91A1, FASN, FASTKD2, FBXO28, FCHO2, FHOD1, FIP1L1, FKBP15, FKBP1A, FKBP5, FLAD1, FLII, FLNA, FLNB, FLNC, FLVCR1, FMNL2, FNBP1, FNBP1L, FNBP4, FNDC3B, FOSL1, FOSL2, FOXA1, FOXK1, FRYL, FTH1, FTSJ3, FUBP3, FUNDC2, FXR1, FXR2, FYTTD1, G3BP1, G3BP2, G6PD, GAPVD1, GATAD2A, GATAD2B, GBA2, GBF1, GCFC2, GDAP1, GDI2, GFPT1, GFPT2, GIGYF2, GINS2, GINS4, GIT1, GLYR1, GMIP, GMPS, GNAS, GNG10, GNL1, GOLGA3, GOLGA4, GOLIM4, GOLPH3, GORASP2, GOT2, GPATCH4, GPATCH8, GPHN, GPI, GPRC5C, GPS1, GRAMD1A, GTF2F1, GTF2F2, GTF2I, GTF3C1, GTF3C2, GTF3C3, GTF3C4, GYS1, GZF1, H1-0, H1-10, H1-2, H1-3, H1-4, HACD3, HARS2, HAUS6, HCFC1, HDAC1, HDAC2, HDAC4, HDAC6, HDAC7, HDGF, HDGFL2, HDLBP, HEATR5B, HEATR6, HECTD1, HECTD4, HERC1, HEXIM2, HIGD1A, HMGA1, HMGA2, HMGN1, HMGN3, HNRNPA1, HNRNPA2B1, HNRNPC, HNRNPD, HNRNPDL, HNRNPK, HNRNPM, HNRNPU, HOMER3, HOOK3, HP1BP3, HS1BP3, HSF1, HSP90AA1, HSPA4, HSPA8, HSPB1, HSPBP1, HSPH1, HTATSF1, HTT, HUWE1, IARS1, IFI16, IGF2BP2, IGF2R, ILF3, ILKAP, INCENP, INF2, ING5, INPPL1, INTS12, INTS3, IQGAP1, IQSEC1, IRF2BP1, IRF2BP2, IRF2BPL, IRF3, IRS1, ISCU, ITGA3, ITGA5, ITGB4, ITPR3, ITPRID2, ITSN2, IWS1, JMJD1C, JPT1, JUN, JUNB, JUND, KANK2, KAT7, KCNAB2, KCTD12, KDM1A, KDM2A, KDM3B, KHDRBS1, KHSRP, KIAA1671, KIF1B, KIF20A, KIF21A, KIF3A, KIF4A, KIFBP, KIFC1, KLC1, KLC2, KLC4, KLHDC4, KMT2A, KPNA2, KPNA3, KPNA6, KRI1, KRR1, KRT18, KTN1, LAMTOR1, LARP1, LARP4, LARP4B, LARP7, LAS1L, LBR, LCP1, LDHB, LDLR, LEMD2, LEMD3, LEO1, LIG1, LIG3, LIMA1, LMNA, LMNB1, LMNB2, LMO7, LNPEP, LRATD2, LRBA, LRRC47, LRRFIP1, LRRFIP2, LRWD1, LSM12, LUC7L, LUC7L3, LUZP1, LYAR, MACF1, MACROH2A1, MACROH2A2, MAF1, MAGED2, MAGI1, MAL2, MAP1B, MAP1S, MAP2K2, MAP4, MAP4K4, MAP7D1, MAPK1IP1L, MARCKS, MARCKSL1, MARK2, MARK3, MATR3, MAVS, MAX, MCM2, MCM6, MCMBP, MDC1, MDN1, MECP2, MED1, MED16, MED24, MEF2D, MEPCE, MET, METAP2, MFF, MGA, MGMT, MIA2, MIA3, MIDEAS, MIER1, MISP, MKI67, MLF2, MLPH, MOCS3, MPHOSPH10, MPHOSPH8, MPRIP, MPZL1, MRGBP, MRPL1, MRPS16, MSH6, MSN, MST1R, MTA1, MTA2, MTCL1, MTDH, MTFR1, MTFR1L, MTMR12, MTOR, MTX3, MVD, MXRA7, MYBBP1A, MYCBP2, MYH10, MYH14, MYH9, MYO1C, MYO5A, MYO7B, MYO9B, MYOF, MZT2B, NAA10, NAA15, NACA, NAGK, NAP1L1, NAP1L4, NASP, NAT10, NBN, NCAPD2, NCAPG, NCAPH, NCBP3, NCKIPSD, NCOA3, NCOA5, NCOR2, NDRG1, NEDD1, NEDD4L, NELFE, NEMF, NES, NEXN, NF1, NFATC2IP, NFIC, NFIX, NGEF, NHERF1, NIBAN2, NIFK, NIPBL, NMD3, NMT1, NOC2L, NOL6, NOLC1, NOMO1, NONO, NOP2, NOP56, NOP58, NOSIP, NPM1, NRBP1, NRDC, NRP1, NSFL1C, NSUN2, NUCKS1, NUCLEOLIN, NUDC, NUFIP2, NUMA1, NUMB, NUP107, NUP153, NUP155, NUP205, NUP210, NUP214, NUP35, NUP88, NUP98, NUSAP1, OBSL1, OCIAD1, OGFR, OSBP, OSBPL1A, OSBPL3, OSBPL8, OSTF1, OTUD4, OXR1, PA2G4, PABPN1, PACSIN3, PAFAH1B2, PAICS, PAK1IP1, PAK2, PAK4, PALM, PALM2AKAP2, PANK2, PANK4, PARD3, PARG, PARN, PARP9, PARVA, PATL1, PAXBP1, PAXX, PBDC1, PBRM1, PBXIP1, PCBP1, PCBP2, PCF11, PCIF1, PCM1, PCYT1A, PDCD4, PDCD5, PDHA1, PDIA6, PDLIM2, PDLIM4, PDS5A, PDS5B, PDZD8, PEA15, PELP1, PEX14, PEX19, PFDN4, PFKFB2, PFKL, PGAM5, PGK1, PGM1, PGM5, PGRMC1, PGRMC2, PHAX, PHF14, PHF3, PHIP, PHKA1, PHKB, PHLDA2, PHLDB1, PHLDB2, PHRF1, PI4K2A, PI4KB, PIAS1, PIK3C2A, PITPNM1, PKM, PKN1, PKN2, PKP1, PKP2, PKP3, PLCB3, PLCG1, PLEC, PLIN3, PLPP3, PML, PNKP, PNN, PNPLA2, PNPLA6, POGZ, POLA2, POLD3, POLR1G, POLR2A, POLR3C, POLR3E, POLR3G, POP1, PPFIA1, PPFIBP1, PPIG, PPIP5K2, PPP1CA, PPP1R10, PPP1R14B, PPP1R18, PPP1R7, PPP1R9B, PPP2R5E, PPP3CB, PPP4R2, PPP6R3, PRCC, PRDX6, PRKAA1, PRKAR1A, PRKAR2A, PRKCD, PRKDC, PRKRA, PRP4K, PRPF3, PRPF38A, PRPF38B, PRPF40A, PRPF6, PRR11, PRRC2A, PRRC2B, PRRC2C, PSEN2, PSIP1, PSMA3, PSMA5, PSMD1, PSMD11, PSMD2, PSMD4, PSME2, PSME4, PSMF1, PTBP1, PTBP3, PTDSS1, PTDSS2, PTK2, PTMA, PTMS, PTPN1, PTPN12, PTPN2, PTPN23, PUS1, PWP1, PXN, PYCR2, PYCR3, PYGO2, QSOX1, QSOX2, QTRT1, RAB11FIP5, RAB12, RAB1A, RAB34, RAB3D, RAB4A, RAB5A, RAB6A, RAB7A, RAB8A, RABEP1, RABGAP1, RABGEF1, RABGGTB, RABL6, RAD18, RAD23B, RAD50, RAD9A, RAF1, RALGPS2, RALY, RANBP2, RANBP3, RANGAP1, RAVER1, RB1, RBBP6, RBM10, RBM12B, RBM14, RBM15, RBM15B, RBM17, RBM25, RBM26, RBM27, RBM33, RBM34, RBM39, RBM5, RBM8A, RBMS2, RBMX, RBPJ, RCC1, RECQL4, RELCH, RER1, RETREG2, RETREG3, RFC1, RFFL, RFX5, RHBDF2, RIC8A, RICTOR, RIF1, RIN1, RING1, RIPOR1, RMDN3, RNF20, RNF213, RNF214, RNH1, RNPEP, RNPS1, RPL12, RPL13, RPL14, RPL18, RPL23A, RPL24, RPL27A, RPL29, RPL34, RPL4, RPLP2, RPRD1B, RPRD2, RPS11, RPS17, RPS18, RPS27, RPS28, RPS3, RPS3A, RPS6, RPS6KA3, RPS6KA4, RPTOR, RPUSD2, RRAGC, RRAS2, RRBP1, RREB1, RRM2, RRP15, RRP1B, RRP36, RRP8, RRP9, RSF1, RSL1D1, RSRC2, RTF1, RTKN, RTN3, RTN4, RYBP, S100A11, SAC3D1, SACK1D, SACK1H, SAFB, SAP30BP, SAR1A, SART1, SART3, SBNO1, SCAF1, SCAF11, SCAF4, SCAF8, SCAMP2, SCAMP3, SCFD1, SCRIB, SDAD1, SDC1, SEC16A, SEC22B, SEC23IP, SEC31A, SEC61B, SEC62, SERBP1, SERINC1, SET, SETD1A, SETD2, SF1, SF3B1, SF3B2, SGPP1, SGTA, SH3BP1, SH3BP4, SH3BP5L, SH3KBP1, SHTN1, SIN3A, SIPA1L1, SIPA1L3, SIRT1, SIX4, SKA3, SKIC2, SLAIN2, SLC12A7, SLC16A1, SLC16A3, SLC19A1, SLC1A5, SLC25A11, SLC35B2, SLC35F2, SLC38A1, SLC46A1, SLC4A2, SLC4A7, SLC5A3, SLCO4A1, SLIRP, SLK, SLTM, SLU7, SMARCA4, SMARCA5, SMARCC1, SMARCC2, SMC1A, SMC3, SMC4, SMG1, SMG5, SMG9, SMTN, SNAP23, SNAPIN, SND1, SNRNP200, SNRNP70, SNRPA1, SNRPD2, SNRPD3, SNTB2, SNW1, SNX1, SNX12, SNX17, SNX2, SON, SORBS3, SOS1, SP100, SP3, SPAG9, SPATS2L, SPEN, SPG11, SPG21, SPICE1, SPINDOC, SPR, SPRY4, SPTAN1, SPTBN1, SPTBN2, SQSTM1, SRC, SRFBP1, SRGAP1, SRP72, SRPK2, SRRM1, SRRM2, SRRT, SRSF1, SRSF11, SRSF2, SRSF3, SRSF4, SRSF5, SRSF6, SRSF7, SRSF9, SSB, SSH3, SSR3, SSRP1, STAG2, STARD10, STAU2, STIM1, STIM2, STIP1, STK10, STK26, STMN1, STRAP, STRIP1, STRN3, STRN4, STT3B, STUB1, STX10, STX12, STX4, STX6, STX7, SUB1, SUMO1, SUPT5H, SURF6, SUZ12, SVIL, SYAP1, SYMPK, SYNGR2, SYNJ1, SYNPO, SYNRG, SYTL2, SYVN1, TACC2, TAF6, TAGLN2, TANC1, TANC2, TAOK3, TASOR, TAX1BP3, TBC1D10A, TBC1D10B, TBC1D15, TBC1D2B, TBC1D5, TBC1D8, TBC1D9B, TCEA1, TCEAL3, TCF20, TCOF1, TERF2, TERF2IP, TEX2, TFG, TFIP11, TGFB1I1, TGOLN2, THOC1, THOC2, THRAP3, THUMPD1, TIMELESS, TJAP1, TJP1, TJP2, TK1, TKT, TLE3, TLN2, TMCO1, TMEM109, TMEM201, TMEM209, TMEM9, TMF1, TMOD3, TMPO, TMX1, TMX2, TNRC6B, TNS3, TOE1, TOM1, TOMM20, TOMM22, TOMM34, TOMM70, TONSL, TOP1, TOP2A, TOP2B, TOR1AIP1, TOX4, TP53BP1, TP53BP2, TP53RK, TPBG, TPD52, TPD52L2, TPI1, TPR, TPX2, TRA2A, TRA2B, TRAFD1, TRAM1, TRAPPC12, TRIM24, TRIM25, TRIM28, TRIM32, TRIM47, TRIM56, TRIO, TRIP10, TRIP12, TRPS1, TRPT1, TSC2, TSFM, TSR3, TTC4, TUT1, TWF1, TXLNA, TYSND1, U2AF2, U2SURP, UBA1, UBA6, UBAP2L, UBE2O, UBE4B, UBR4, UBR5, UBTF, UBXN7, UCHL3, UCK2, UCKL1, UFD1, UFL1, UGP2, UHRF2, UNC45A, UNG, UNK, UPP1, URGCP, USP10, USP14, USP15, USP16, USP24, USP34, USP36, USP39, USP47, USP5, USP8, USP9X, UTP14A, UTP18, UTP20, VAMP3, VAMP4, VAPB, VAV2, VCL, VCP, VCPIP1, VDAC1, VDAC2, VIM, VIRMA, VPS26A, VPS26B, VPS35, VPS4A, VPS4B, VPS51, WAC, WAPL, WARS1, WDHD1, WDR20, WDR33, WDR43, WDR44, WDR7, WDR74, WDR77, WFS1, WRAP53, WRNIP1, WTAP, WWP2, XPO1, XPO4, XRCC1, XRCC4, XRCC6, XRN2, YAP1, YBX1, YBX3, YIPF6, YRDC, YTHDC1, YTHDF2, YY1, ZBTB11, ZBTB21, ZC2HC1A, ZC3H11A, ZC3H13, ZC3H14, ZC3H15, ZC3H18, ZC3H4, ZC3HAV1, ZC3HC1, ZCCHC8, ZCRB1, ZDHHC20, ZDHHC5, ZEB1, ZFR, ZFYVE16, ZFYVE19, ZHX1, ZMYM4, ZMYND8, ZNF185, ZNF217, ZNF326, ZNF428, ZNF592, ZNF609, ZNF622, ZNF638, ZRANB2, ZSWIM8, ZYX, ZZEF1
Column: 41467_2022_28340_MOESM7_ESM.xlsx-Data4-Gene_names
Caption: of two RIPK2-KO PC3 clones with control PC3 cells (Fig. 5d). The analysis identified 67**4**  Supplementary Data 4

Paper: PMC8813925
